Paper: PMC6257975
Gene lists read by software from the paper's tables and supplementary files (Rummagene). Names were converted to human gene symbols, whatever the organism studied; row order is not kept.

Column: 12920_2018_423_MOESM4_ESM.xlsx-Sheet1-Unnamed_3
Caption: imperfect due to some variants being represented in different ways and therefore easily missed [**4**]  Genes predicted to be affected by private SNVs identified in the PGP-UK pilot. (XLSX 32 kb)
Genes (45): ABTB3, ADAMTS10, ANK2, ARHGAP29, BRD2, C17orf75, CACNA1I, CDC26, CDC42BPB, CHCT1, CHERP, CLCN5, CPEB3, CRLF3, DENND5B, DNAJC19, FAT4, FBXW2, FRYL, HECTD4, HRC, ITFG1, KHSRP, KIF11, LDHAL6A, LEO1, LYST, MAGI1, MAP3K5, MAST3, MEST, MRC2, PCDH17, PHF20, PPP1R16B, SETD1A, SGK1, SLIT3, STPG1, SUPT16H, TAX1BP1, TEK, TOPORS, UBA2, WWP2
